Paper: PMC10807596
Source: Rummagene, which extracts columns of genes from supplementary tables. Genes are given as human symbols even where the study used another organism, and not in the table's order.

Column: CAM4-13-e6829.nxml-TABLE_1-Closest_gene
Genes (7): ADARB2, DCHS2, GFPT2, ID2, MAGI1, NOSTRIN, SRP54

Column: CAM4-13-e6829.nxml-TABLE_2-Closest_gene
Genes (12): COLEC12, GALNT6, GCC1, GLYAT, ITPRID1, LTBP1, LYZL1, MTMR14, NDUFA12, PGCKA1, RP1L1, SH3D19
